Paper: PMC12248597
Source: Rummagene, which extracts columns of genes from supplementary tables. Genes are given as human symbols even where the study used another organism, and not in the table's order.

Column: cancers-17-02100.nxml-Table_4-Target
Genes (5): IL4R, CD47, CD44, IL3RA, CD33

Column: cancers-17-02100.nxml-Table_5-Target
Genes (7): CD47, IGF1, IL3RA, DLL4, ERBB2, CD44, EGFR
